Paper: PMC8772719
Source: Rummagene, which extracts columns of genes from supplementary tables. Genes are given as human symbols even where the study used another organism, and not in the table's order.

Column: biomedicines-10-00030.nxml--Gene
Caption: TIB Molbiol, Berlin, Germany. Temperatures and sequences of all primer pairs are shown in **Table 1**  List of primer pairs and annealing temperaturesACOX1CPT1CTGFFASHMG-CoA-RedHPRT1KIM1SREBP2
Genes (6): ACOX1, CCN2, FAS, HAVCR1, HPRT1, SREBF2
